Gene lists read by software from the paper's tables and supplementary files (Rummagene). Names were converted to human gene symbols, whatever the organism studied; row order is not kept.

Genes (5): CD14, CD34, CD44, PTPRC, THY1
Column: PPAR2016-4563815.nxml--Cell_surface_cluster_of_differentiation_marker
Caption: line markers (CD45, CD14, and CD34) and were positive for CD44, CD90, and CD105 (**Table 1**)  Mesenchymal stem cells markers identified by flow cytometric analysisCD44CD90CD105CD14CD34CD45

Paper: PMC4926019
